Paper: PMC12580473
Source: Rummagene, which extracts columns of genes from supplementary tables. Genes are given as human symbols even where the study used another organism, and not in the table's order.

Column: JIR-69-1435.nxml-TABLE_4-Item_ID; JIR-69-1435.nxml-TABLE_5-Item_ID; JIR-69-1435.nxml-TABLE_7-Item
Genes (14): KRT4, KRT10, KRT16, KRT1, KRT3, KRT20, KRT18, KRT7, KRT17, KRT14, KRT15, KRT19, KRT9, KRT5
